Paper: PMC11998468
Gene lists read by software from the paper's tables and supplementary files (Rummagene). Names were converted to human gene symbols, whatever the organism studied; row order is not kept.

Column: 12938_2025_1378_MOESM2_ESM.xlsx-Sheet1-symbol
Genes (214): ABCA13, ACOD1, ADORA3, AFF2, AJAP1, AKAP12, ALOX15, ANKRD35, ANO7, ANTXRL, AREG, ARHGEF10, ASIC1, ATP2C2, AZU1, B3GALT1, BCL2L15, BEGAIN, BEX1, BPI, BSND, C22orf42, C4B, CA8, CACNG6, CACNG8, CAMP, CCDC144A, CCL16, CCL23, CCL4L2, CD177, CD200R1L, CD24, CDK15, CEACAM1, CEACAM6, CEACAM8, CFAP97D2, CHIT1, CLC, CLDN10, CLDN18, CLEC5A, CLTCL1, COL17A1, CPA3, CREB3L3, CRISP2, CRISP3, CTAGE4, CTSG, CXCL8, CXCR6, CYP7B1, DDC, DEFA1, DEFA1B, DEFA3, DEFA4, DENND2B, DOC2B, DPP10, DPYSL4, DYNLT5, DZIP1L, ELANE, ENPEP, EPHA7, ERG, ESPNL, FAM47E, FBXO17, FGFR2, FIGN, FOSB, FZD9, GARIN1B, GATA2, GCOM1, GJB5, GLOD5, GPM6A, GPR82, GPR84, HDC, HHATL, HIGD1C, HLA-DQB1, HP, HRH4, HS3ST5, HTR1B, HTRA3, HTRA4, IDO1, IL33R, IL34, IL4, IL5RA, INAVA, INHBA, IQGAP3, ITGA9, KIR2DL4, KIR2DS4, KLB, KLHDC7A, KRT81, LCN10, LCN2, LCN8, LCNL1, LGALS9B, LOC102724971, LPO, LTF, LYNX1, LYPD6B, MATN2, MLNR, MMD2, MMP23B, MMP27, MMP8, MOCS1, MPO, MS4A2, MS4A3, MX1, MYZAP, NAV2, NKX3-1, NOS1AP, NT5C1A, NTRK1, NXF3, NXPH4, OCM2, OLFM4, OLIG2, OLR1, OR1D2, OR5AN1, OR6N1, OR7D2, P2RX6, PCDH17, PCDH8, PCOLCE2, PGLYRP1, PLAAT5, PMP22, POU1F1, PRRT4, PRSS21, PRSS3, PRSS41, PRTN3, PTGDR2, PTX3, RERG, RETN, RFPL4A, RHEX, RIBC2, RIMKLA, RNASE3, ROR2, RP1L1, SCN4B, SCN5A, SCUBE1, SEMA7A, SERPINB10, SERTAD4, SIGLEC12, SIGLEC8, SIX5, SLC16A2, SLC28A3, SLC29A1, SLC2A10, SLC2A5, SLC45A3, SMPD3, SOX7, SPATC1, SPINK4, SPMIP5, SRGAP3, STOX2, SUCNR1, SVOPL, SYT6, TACSTD2, TARM1, TCN1, TDRD5, TEKT2, TEX46, TKTL1, TLCD4, TMEM171, TMEM52B, TMEM92, TNFSF11, TRIM64B, TRPC6, UGCG, UGT2B11, UGT2B28, VSIG8, ZNF860
